Source: Rummagene, which extracts columns of genes from supplementary tables. Genes are given as human symbols even where the study used another organism, and not in the table's order.

Genes (5): LAMP1, CR1, TNFRSF1B, CD14, IFNGR1
Column: 13075_2018_Article_1692.nxml--T4
Caption: Blood sample preparation and antibody staining procedures were as described previously [3**2**]  Staining matrix showing antibodies and their corresponding fluorochrome conjugates measured in ten separate staining tubesCD3CD28CD31CD45RACD69CD152CD4/ CD16

Genes (5): CD14, CR2, C5AR1, CD46, CD55
Column: 13075_2018_Article_1692.nxml--T5

Paper: PMC6116509
